Source: Rummagene, which extracts columns of genes from supplementary tables. Genes are given as human symbols even where the study used another organism, and not in the table's order.

Genes (47): SYNDIG1L GLCE POLE NTM KLK6 FSTL4 GDI2 ST3GAL1 COTL1 STXBP6 CORO2B CD28 CLEC19A DGKB CNTNAP5 EWSR1 ABCC2 SLC44A1 CMKLR1 ANKRD16 RNF144A NRP1 LACTB GTPBP10 EMID1 ZNF605 BNC2 PIGK UNC13A TTC6 UNC13C ABR AK5 LNX1 ERBB4 ADAM22 RHBDD3 CHN2 KALRN PRKG1 THSD7B TMEM156 JAK1 PARD3 FSIP2 KLK7 MEAK7
Column: NIHMS473933-supplement-5.xls-Supplemental_Table_5-Unnamed_1
Caption: 55 genes with at least one such SNP within ±50kb flanking of the gene (**Supplemental table 5**)

Genes (31): NRP1 ERBB4 CMKLR1 RHBDD3 GTPBP10 ADAM22 BNC2 KALRN LNX1 UNC13C STXBP6 LACTB AK5 DGKB EWSR1 NTM PARD3 EMID1 CLEC19A PRKG1 CHN2 CORO2B ANKRD16 UNC13A CD28 FSIP2 RNF144A CNTNAP5 TMEM156 THSD7B ST3GAL1
Column: nihms473933.nxml--Gene
Caption: each allele of the locus (Table 1). Gene-based analysis yielded a P-value of 2.60×10−7 (**Table 2**)  List of 33 genes plausibly involved in the tested smoking related traits. For each gene, convergent data from multiple sources is presentedAK5RNF144ACNTNAP5THSD7BFSIP2CD28ERBB4KALRNTMEM156LNX1POLD2D1CHN2DGKBADAM22GTPBP10ST3GAL1BNC2PARD3NRP1ANKRD16PRKG1NTMCMKLR1STXBP6UNC13C711 / 3 / 0LACTBCORO2BCLEC19A139 / 16 / 0UNC13AEWSR1EMID1RHBDD3GRAP2(GRID)

Paper: PMC3883996
